Paper: PMC11868568
Gene lists read by software from the paper's tables and supplementary files (Rummagene). Names were converted to human gene symbols, whatever the organism studied; row order is not kept.

Column: 41598_2024_Article_83555.nxml-Table_7-Gene_symbol
Genes (32): AHSA1, APAF1, ATF6, ATG7, BIRC2, BNIP3L, CEBPB, CTSG, DNMT1, ELAVL1, GSK3B, IKBKE, IL18BP, IL32, IRAK3, JUN, LRPPRC, NDUFA13, NFE2L2, NFS1, NLRP3, OSM, PTGS2, SERPINB1, STAT3, TCEA3, TLR2, TNFSF13B, TRAF3, TREM1, UBE2D3, VIM

Column: 41598_2024_83555_MOESM1_ESM.docx-0-Pyroptosis_related_genes
Genes (62): AGER, AIM2, APIP, BRD4, CARD8, CASP1, CASP3, CASP4, CASP5, CASP6, CASP7, CASP8, CPTP, CTSG, DDX3X, DHX9, DPP8, DPP9, ELANE, FMR1, FOXO3, FOXP3, GBP1, GJA1, GSDMA, GSDMB, GSDMC, GSDMD, GSDME, GZMA, GZMB, HMGB1, IKBKE, IL17A, IL18, IL1B, KIF23, MAPK14, MEFV, NAIP, NEK7, NFE2L2, NLRC4, NLRP1, NLRP3, NLRP9, PCSK9, PKM, PRDM1, PYCARD, SESN2, SIRT1, SNIP1, STAT3, TNF, TP53, TREM2, TRIM24, TXNIP, UBR2, VDR, ZBP1

Column: 41598_2024_83555_MOESM1_ESM.docx-0-Pyroptosis_related_genes_1
Genes (62): ANXA1, APOE, ATP6AP1, BSG, CD274, CEBPB, CEP55, CHRFAM7A, CITED2, CRTAC1, CTSV, CXCL8, EEF2K, ELAVL1, ETS1, FAT1, FGF21, FPR2, GSK3B, HTRA1, ICAM1, IFI16, IKZF1, IL32, MALT1, MAP3K20, MLKL, MMP1, MPEG1, MST1, NDUFA13, NFKB1, NLRX1, P2RX7, PAK2, PGF, PIF1, PRF1, PRMT5, PTGS2, PTPN11, PTX3, SDHB, SETD7, SEZ6L2, SLC16A4, SLC30A7, SMIM1, STING1, STK4, SYVN1, TET2, TFAM, TLR2, TRAF6, TRIM21, TRIM25, USF2, UTS2, VTN, YTHDF2, ZNF532

Column: 41598_2024_83555_MOESM1_ESM.docx-0-Pyroptosis_related_genes_2
Genes (62): ABL1, ADORA1, ADORA2A, ADORA2B, ADORA3, ANO6, APOL1, BNIP3, CAMP, CASP9, CDK9, CHMP4B, CNR1, DRD2, DUOX1, EPHA2, FADD, FNDC4, FNDC5, GBP5, HDAC6, IL1A, IL36B, IL36G, IRF1, IRF2, IRF3, IRF9, MAP3K7, METTL14, METTL3, MKI67, MRE11, NLRP6, NLRP7, NR1H2, OSM, PARP1, PECAM1, PPARG, PRKN, PRTN3, PTEN, S100A12, SERPINB1, SQSTM1, STAT2, TCEA3, TFG, TLR3, TP63, TRAF3, TREM1, TRIM31, TSLP, UCP1, ULK1, USP47, USP8, VCAM1, VEGFA, ZDHHC1

Column: 41598_2024_83555_MOESM1_ESM.docx-0-Pyroptosis_related_genes_3
Genes (62): BAK1, BAX, CHMP2A, CHMP2B, CHMP3, CHMP4A, CHMP4C, CHMP6, CHMP7, CYCS, DNMT1, DNMT3A, DNMT3B, EED, EZH2, H2AC20, H2AC4, H2AC6, H2AJ, H2AX, H2AZ1, H2AZ2, H2BC1, H2BC10, H2BC11, H2BC12, H2BC13, H2BC14, H2BC15, H2BC21, H2BC3, H2BC4, H2BC5, H2BC6, H2BC9, H3-3A, H3-3B, H3C1, H3C10, H3C11, H3C12, H3C14, H3C2, H3C3, H3C4, H3C6, H4C1, H4C11, H4C12, H4C16, H4C2, H4C3, H4C5, H4C8, H4C9, POLA1, POLA2, PRIM1, PRIM2, RBBP4, RBBP7, SUZ12

Column: 41598_2024_83555_MOESM1_ESM.docx-0-Pyroptosis_related_genes_4
Genes (62): ALK, APAF1, BHLHE40, BHLHE41, BIRC2, BIRC3, BRCC3, CALM1, CALM2, CALM3, CAPN1, CCL5, CDK1, CHMP1A, CSNK1A1, DPEP1, E2F4, GLMN, H2AB1, H2AC14, H2AC18, H2AC19, H2AC7, H2AC8, H2BC17, H2BC26, H2BC7, H2BC8, H3C13, H3C15, H3C7, H3C8, H4C13, H4C14, H4C15, H4C4, H4C6, HKDC1, IRGM, JUN, LOC102724334, LY96, MAPK11, MIB1, MYD88, NINJ1, NLRP13, NOS1, NOS2, PKN2, PYDC2, RIPK3, RNF103-CHMP3, SCAF11, SUGT1, TAC1, TACR1, TFAP2A, TLR8, TUBB6, UBE2D2, VIM

Column: 41598_2024_83555_MOESM1_ESM.docx-0-Pyroptosis_related_genes_5
Genes (62): ACE2, AHSA1, AKT1, ANXA2, ASIC1, ATF6, ATG3, ATG7, BCL2, BECN1, BNIP3L, BST2, BTK, CD14, CDC37, CGAS, CHI3L1, CLEC5A, DEPTOR, EGFR, ERP44, GPER1, GSTO1, HSF1, HSP90AA1, HSP90AB1, HUWE1, IFIH1, IL13, IL13RA2, IL18BP, IL1RN, IL27, IL37, IRAK3, LRPPRC, LYST, MDM2, MELK, MUC20, NCR1, NEDD4, NFS1, ORMDL3, PANX1, PDCD6IP, POP1, RAB5A, RIPK1, SEC22B, SIGLEC14, STXBP2, STXBP3, TLR9, TNFSF13B, TRPM2, UBE2D3, USP24, VPS28, VPS4B, YWHAE, YWHAZ
